Paper: PMC12354852 (part 3 of 4)
Source: Rummagene, which extracts columns of genes from supplementary tables. Genes are given as human symbols even where the study used another organism, and not in the table's order.

Column: 41467_2025_62818_MOESM3_ESM.xlsx-Sup_Data_8-Unnamed_3
Genes (22): ZBTB7A, ARID5B, DNMT3B, MED12, ZMAT2, RBM10, SOX2, MXI1, SAMD4B, EXOSC6, ELP5, ZNF48, MYC, SOX5, SMYD3, ARID3B, PPARG, HHEX, ZSCAN31, TIGD2, GPN1, ZMIZ1

Column: 41467_2025_62818_MOESM3_ESM.xlsx-Sup_Data_8-Unnamed_7
Genes (66): MED12, FUBP1, XPC, KAT6A, THOC2, GPATCH8, EXOSC6, HMGN2, SATB1, HINFP, ELOF1, SRSF6, RBM10, BRF2, BRCA2, FOXK1, EGR3, MCM9, HHEX, SNRPA1, BRCA1, H3C11, GAR1, HCFC2, E4F1, ELP5, RTF1, SOX13, ZMAT2, FTSJ3, ZNF691, MYBL2, ZNF335, XPA, ERCC6, ERCC8, BOD1L1, ARID5B, SETD1A, FAN1, GPN1, TAF6L, DNMT1, CPSF2, ERCC4, POLR1D, HELQ, CNOT3, ZFP36L2, LEO1, GTF2H5, ILF2, SMARCA5, SAMD4B, MED25, ZNF839, ZNF677, ZKSCAN2, TCF7L2, MYC, TCF7, MED16, ZNF574, SLTM, CXXC1, SRSF7

Column: 41467_2025_62818_MOESM3_ESM.xlsx-Sup_Data_9-Top_50_synthetically_repressed_or_activated_genes_for_ERCC4_cisplatin
Genes (98): RNF114, KLF6, VWA1, NDRG1, QSOX1, SAT1, SOX4, PGK1, PPA1, LPP, NT5C3A, LMNA, AGR2, ACTB, ANXA1, SCD, TACSTD2, DUT, BNIP3L, LDLR, SLBP, PGLS, SPNS2, EIF1AY, IFI27, MSMO1, PDLIM1, AREG, FAM162A, LTAP1, EIF3K, JOSD1, FUS, LAPTM4A, PHB2, BPIFB1, FDPS, TM4SF5, IQGAP2, SDCBP, TXNIP, SMC3, TFF3, TIPRL, GALE, ASPH, FAM120A, SDF2L1, CCNB1, HSP90B1, TFF1, COQ8A, BOD1L1, AKR7A2, CHLSN, PRSS1, SRSF4, NSRP1, TMEM141, BORCS7, CLDN18, GMDS, OSER1, PRSS2, HES1, PDXK, MT1X, FASN, PMAIP1, CXCL5, HSPA5, RSL24D1, CAPZB, XRN2, EBPL, TFF2, PGC, TAF1D, DDIT3, IL18, CYSTM1, TOMM20, PPP1R2, CCL20, NFE2L2, RFXANK, ALDOA, PAPOLA, SDC1, MYDGF, EFHD2, STARD10, EEF1A2, SERTAD1, COXFA4L2, GATM, PFN1, SPAG4

Column: 41467_2025_62818_MOESM3_ESM.xlsx-Sup_Data_9-Top_50_synthetically_repressed_or_activated_genes_for_ERCC6_cisplatin
Genes (98): TTC3, VWA1, SRSF2, PDCD6, NDRG1, CTSD, MGST1, SERPINB1, NFE2L2, TBL1XR1, ATRX, TFF2, HPCAL1, CHLSN, LRP5, CALM3, STMN1, ZWINT, FLNB, SMC2, TCF7L2, ATP11A, TESC, FHL2, TMEM141, MT1X, ST3GAL1, ITGA6, APP, CEMIP, PKN2, MYDGF, STARD10, KCNQ1, SNRNP40, NIBAN2, POLR2A, CXCL5, TSC22D1, GATM, CASK, DNAJC1, CDK6, SLC25A5, LSR, CAPZB, MAGI1, SYNE2, CALM2, BMP4, BBX, THOC2, TFF3, ARL6IP1, MAP1LC3B, TUBA1B, HSPA5, TBCA, MGMT, EEF1A1, EGLN3, NDUFA6, CBX3, CLDN4, TFRC, DPYSL2, SNRPA1, TMC5, IQGAP2, TTYH3, EFCAB14, SLC25A3, CYB5A, GMDS, RPS24, CCNY, LAGE3, NEK6, ANKRD11, TFF1, COXFA4L2, SND1, INSR, CERS6, RALGAPA2, WASF2, DNM2, USP34, BACE2, CCL20, POLE4, HMGB2, LPP, RSL1D1, SLCO4A1, HSD17B12, ID1, ADAP1

Column: 41467_2025_62818_MOESM3_ESM.xlsx-Sup_Data_9-Top_50_synthetically_repressed_or_activated_genes_for_ERCC8_cisplatin
Genes (98): NCOA7, DNAJC1, TUBA1B, RALGAPA2, MGST2, IQGAP2, MLEC, P4HA1, BPIFB1, NDUFS4, FLNA, SOD2, TPR, LPP, LRP5, MUC5B, EBP, SYNCRIP, STMN1, NDUFS8, CALM3, EGLN3, IER3, DUOXA2, GFER, TFF3, RNASET2, TPM1, HLA-DMA, REX1BD, ROCK2, CASK, ALDH3A1, RPS20, IER2, ANXA10, KRT19, TFF1, UBB, HMGN2, CCNL1, FABP5, GMDS, CKLF, VEGFA, NHERF2, CXCL3, EEF1B2, ISG20, ANXA5, RNASE1, SPINT1, CD46, PHGR1, PGC, SERPINA1, SLC6A8, MT1X, STXBP6, CCT7, CYB5A, NDRG1, BANF1, S100A14, ARL6IP1, CTNNA1, BUD23, NONO, KRT6B, HSP90AA1, S100A13, VPS28, COXFA4L2, ETFB, CANT1, SYNE2, DHRS7, PRSS2, MRPS12, TMEM238, PRC1, SSB, CD24, ITGA6, TMEM258, EHF, SAT1, ZNF292, PABPC1, PSMD14, ATRX, BIN1, ASPH, HCFC1R1, PARK7, GPRC5A, TMSB4X, NIBAN2

Column: 41467_2025_62818_MOESM3_ESM.xlsx-Sup_Data_10-Differentially_expressed_genes_in_TAF6L_KD_vs_Control
Genes (382): RYR1, TNS1, ENTPD8, NATD1, CCDC102A, PTGS1, FBLN2, TFF2, IQCN, DOK5, PDK2, TENM4, AKR1C4, RUNX3, SGCE, KCND3, ACY3, PPP2R2C, GPR153, NR4A1, CHST4, LGALS7B, GGT6, TSPOAP1, SLC6A19, SIX1, SMPD1, PRR15L, CA4, RGS2, SLC47A2, UGT1A8, IYD, IGFBP1, SUSD3, KRT20, PNLIPRP2, ONECUT3, RBP4, DOCK4, TTR, TNNT1, DLK2, ANK1, KCNS1, MYO3A, RASGEF1B, ITPR1, NNMT, TRAM2, LTK, CPAMD8, FZD4, ALOX15B, C1QTNF6, NYNRIN, MTSS1, ICAM1, PALM3, PALM, NPW, FBN3, GJC2, CST1, ALDH1L1, ARMH1, LDLRAD4, STX1B, ADAMTS14, TRIM67, CFL2, PPP1R14A, BST2, TREH, F5, POU2F3, SLC44A5, ABCA7, SRCIN1, NPNT, TCN1, GSDMA, FAM3D, RRAGD, VSIG1, PADI3, MEF2C, KRT12, SULT1C2, SOX8, PSAPL1, RASGRF2, NID2, PTPN13, LRRTM1, TRPV4, DUOXA2, NOTCH3, ALCAM, CNDP1, KIRREL1, IFNLR1, CD6, SLC43A2, STOM, LCK, ZNF467, GLB1L, MYOM3, S100P, AKAP19, CXCL17, ELAPOR1, NAALADL1, SPTLC3, SPINK5, TGFB1I1, APOD, COL16A1, RBP5, SULT1B1, SERPINF2, DBP, CYSRT1, GPRIN2, SYNPR, DHRS9, VTCN1, SLC6A12, PSORS1C1, JAK3, ORAI2, CCN2, EDN2, KCNJ12, ADAMTSL4, APOE, GRHL3, TENT5B, KCNAB2, FHOD3, ZSCAN31, CCL20, PARM1, ALDOB, CYP2B6, MYO1A, EGR3, AGBL2, CLCN4, CDH26, LAMB2, SLC19A3, WTIP, PROM1, RGN, COXFA4L3, CXCL2, PIPOX, A1CF, TAF6L, SLC17A4, TLE4, CEACAM5, CACNA2D4, KIF3C, CNTNAP1, NPHS1, PKP1, CHD9NB, NCKAP5L, SLC6A14, IL1B, ATP8B3, SLC8A1, IER5L, HAAO, SNX21, SPAG6, MEP1A, AVPR1A, ADGRB2, PKIG, NXPE3, JPH2, UNC5B, DIO1, UPK1A, LGALS7, C5, HIF3A, FCGBP, ALDOA, MYL9, SV2A, PIWIL2, CACNG6, PADI2, NID1, FHL1, HPN, TM4SF4, TSPAN18, CCN1, APH1B, CYP2E1, MOCS1, RASL10B, C3, CYP3A4, AQP7, CHST12, SLC16A4, EMID1, RAB37, TMEM184A, NMU, INSC, NOS3, SLC26A11, ESX1, RAB36, IDNK, PLA2G4E, ADH6, PIGR, SALL4, NOTUM, WNT7B, AKR1B10, IKZF2, RAB3A, CCDC92, TLR3, ABAT, PLAC8, SULT2B1, TIMP4, FMO5, DUOX2, OXER1, TFF3, TP53I3, APOA2, ASGR1, UPK3B, MFGE8, DEFB1, SDSL, BEST4, EDAR, APOB, TSPAN4, NOSTRIN, MYO7A, WDR72, NPTXR, ABCA1, RASD1, GLRX, S100A6, HMCN2, L1CAM, BGN, GPC4, BTBD19, SPOCK2, C11orf86, SPINK1, CAP2, ODAM, TRIM40, APOA1, KRT13, EMP3, CACNA1F, P3H4, QPRT, SLC25A45, ITGAX, VASN, SLC34A2, ADCY7, TRIL, IL32, RGS5, ADGRG5, KLK13, KIF26A, HLA-DPA1, AKR1C2, PEG10, ABCC6, TRIM10, NPSR1, RDH5, CAV1, SLC16A7, ISG15, ARHGEF19, DLL1, MYO15A, RNF144A, CPS1, PHLDB2, HS3ST1, ECM1, GNG4, SRPX2, MACROH2A2, MAN1C1, CHRNA4, COL28A1, DYSF, MYLK, APCDD1, LYNX1, CHST13, COL9A3, CAVIN1, PROS1, ACE, CRABP2, CALB1, CDHR5, HOXC10, ADAM15, SGSH, FIBCD1, BPIFB1, TNFSF15, CCL2, PSCA, MLPH, PCP4L1, C4A, FTL, GREP1, PLAT, TFF1, LIPC, CCL28, NELL1, MUC4, FGD3, TMPRSS6, PCK1, CD24, CX3CL1, ANKFN1, CIB2, OBSL1, DOC2B, APBB1, C14orf132, EDN1, CACNA1I, CSMD2, HLA-DRA, KCP, AKAP5, CFH, LPL, CEACAM7, SMIM32, ABCG8, KCTD19, MAPK11, HOMER3, AKR1C1, SPEG, SUSD2, EBF4, P2RX1, ITGA1, PRR5L, STMN3, PTPRE, MDFIC, FRMD1, LMTK1, CLIC5

Column: 41467_2025_62818_MOESM3_ESM.xlsx-Sup_Data_10-Unnamed_10
Genes (381): SLC6A19, TENT5B, P2RX1, UPK1A, CHST13, GLRX, AVPR1A, PALM3, RGS2, MYO1A, GNG4, SUSD3, FGD3, HOXC10, PRR5L, SLC47A2, ENTPD8, PADI3, BST2, MOCS1, SYNPR, CLCN4, UGT1A8, SLC34A2, LRRTM1, ABCG8, FMO5, DOCK4, TP53I3, MYOM3, AKAP19, ESX1, NPNT, ACY3, ISG15, SLC26A11, IKZF2, HS3ST1, CAP2, NOSTRIN, PIPOX, LDLRAD4, CCL28, CCL20, EDAR, NPHS1, PCK1, PNLIPRP2, PCP4L1, ALDH1L1, HLA-DRA, ADAMTS14, ATP8B3, TRIM10, PROS1, CHST12, PIWIL2, ALOX15B, LCK, SPAG6, C4A, NXPE3, QPRT, KCNS1, SPEG, CHST4, SULT2B1, PARM1, ALCAM, AKR1C1, GREP1, SPTLC3, SPOCK2, TRPV4, AQP7, KRT12, MYL9, APH1B, COL16A1, PSAPL1, ELAPOR1, AKR1C2, F5, DYSF, TNS1, ASGR1, TGFB1I1, TFF3, IGFBP1, CHRNA4, NPSR1, LPL, EMP3, MEF2C, SLC8A1, PHLDB2, CYP3A4, SRCIN1, MYO7A, TMPRSS6, PTPRE, CD24, RAB36, RYR1, CACNA1F, KCP, CRABP2, GPC4, PPP2R2C, SERPINF2, CXCL17, ADH6, WNT7B, HIF3A, TM4SF4, NOTCH3, JAK3, CEACAM5, ADAM15, POU2F3, HAAO, NCKAP5L, MTSS1, FTL, ZSCAN31, SGCE, PIGR, SIX1, IDNK, TRAM2, C1QTNF6, TSPAN18, RBP5, CCN1, FHOD3, CCDC102A, ALDOA, NPTXR, SALL4, APOE, SUSD2, TMEM184A, BGN, DUOXA2, RNF144A, TAF6L, TLE4, CAV1, NAALADL1, UPK3B, FAM3D, RAB3A, SULT1C2, NPW, HOMER3, FHL1, FBLN2, AKR1B10, ODAM, APOD, HPN, PROM1, TRIM67, ZNF467, FIBCD1, PTPN13, VSIG1, KIRREL1, SLC44A5, IQCN, C14orf132, CACNA2D4, TREH, LIPC, MAN1C1, CACNA1I, APBB1, ICAM1, DEFB1, KRT20, CCDC92, CAVIN1, RRAGD, DBP, RUNX3, OXER1, APCDD1, NOTUM, MYO3A, ABCA1, LAMB2, KLK13, SLC16A4, CPS1, PLA2G4E, S100A6, WDR72, TFF1, S100P, PLAC8, SLC16A7, RASD1, STMN3, RDH5, LGALS7B, ARMH1, GSDMA, C11orf86, GLB1L, NATD1, ANK1, SLC19A3, MACROH2A2, BEST4, AKR1C4, ECM1, AKAP5, JPH2, LGALS7, TNNT1, L1CAM, GPR153, ABAT, NNMT, PEG10, TRIM40, ITPR1, SLC25A45, SMPD1, RGN, ORAI2, CSMD2, SLC6A12, LYNX1, CYSRT1, APOA2, TIMP4, COXFA4L3, INSC, SV2A, NID1, SGSH, EBF4, DLL1, TSPOAP1, COL9A3, SNX21, KCND3, CYP2B6, IYD, RBP4, RAB37, CIB2, LMTK1, TCN1, CYP2E1, VASN, TLR3, CACNG6, EDN1, SULT1B1, DLK2, FCGBP, PKP1, CPAMD8, DOK5, P3H4, GJC2, IFNLR1, RASGEF1B, PTGS1, CALB1, KRT13, C3, PDK2, CDHR5, RASGRF2, GGT6, RASL10B, MEP1A, SPINK1, GPRIN2, SLC43A2, MDFIC, CXCL2, CCL2, WTIP, ITGAX, SDSL, TRIL, ADGRB2, CDH26, SMIM32, ADGRG5, KCNJ12, A1CF, HLA-DPA1, NELL1, CD6, KIF3C, TENM4, NR4A1, ACE, SPINK5, NMU, MLPH, ADCY7, IL32, CNDP1, UNC5B, PPP1R14A, CFL2, MYO15A, PSCA, PADI2, ABCC6, CNTNAP1, FRMD1, TNFSF15, HMCN2, TSPAN4, DHRS9, ADAMTSL4, CFH, IL1B, SOX8, STOM, EGR3, PSORS1C1, OBSL1, KCTD19, MFGE8, COL28A1, BPIFB1, DIO1, NID2, C5, CEACAM7, PALM, PKIG, GRHL3, NOS3, MAPK11, SLC6A14, IER5L, ABCA7, ARHGEF19, CLIC5, STX1B, TTR, PLAT, NYNRIN, MYLK, ONECUT3, AGBL2, ALDOB, DUOX2, APOB, CCN2, FZD4, CX3CL1, KIF26A, LTK, TFF2, EMID1, CA4, SLC17A4, DOC2B, MUC4, KCNAB2, EDN2, RGS5, BTBD19, ITGA1, APOA1, CST1, VTCN1, FBN3, SRPX2, PRR15L, ANKFN1

Column: 41467_2025_62818_MOESM3_ESM.xlsx-Sup_Data_11-Differentially_expressed_genes_in_TAF6L-GFP_OE_vs_Control
Genes (1950): ANO2, MORN4, ADGRF5, C16orf54, NBEA, TM6SF2, RAET1G, CDKN2B, SCD5, GPA33, PCSK5, ANXA13, KCNK10, SPTBN5, AGXT, STEAP4, TMSB4X, NAP1L5, TBXAS1, C5AR1, LIPC, TRIP13, KAZN, PLA1A, MOCS1, DNM1, GNA15, BTBD9, ANGPTL2, IL22RA1, TJP1, SAMD14, PTPRZ1, ACY3, GCSAM, ADARB2, MME, EHD2, CD34, POU2AF2, PPP1R14C, MLLT3, ACOT7, SH2D3C, FOXI1, HYCC1, ZMYND15, KRT20, AKAP19, WDR17, KLHL34, LGALS1, DRD1, NEIL1, MMD, EFNA2, PFAS, CABYR, GIPC2, AFF2, SALL2, MDFIC, TSPAN2, GPR137B, CCNE1, SYTL1, ANKRD1, CDYL2, ATF3, VWDE, CEACAM6, TH, ASAH2, SSC4D, SCN4B, FHOD3, AQP10, PMFBP1, APOE, AKAP13, IGF2BP3, FRMD1, TCF7L1, AQP1, PLA2G4B, TBC1D10C, CGNL1, CLDN18, EML6, MGAT4A, DIP2C, GPX8, ALOX15, HOXA1, C20orf202, RAMP1, INHA, NDN, PDZRN3, SLCO2B1, SNN, TSHZ2, TDRD7, APLF, CDX1, CDC42EP5, TOX, FGFR2, EML1, CIB1, KCP, KIF26A, MXRA5, PITPNM3, ERP27, HTRA1, COL9A3, LPL, PLEKHA7, PTPRR, TTLL6, RLBP1, NPIPA7, PIK3R5, CHAC1, PPM1J, ZDHHC23, VIM, CEBPA, SAXO4, ADRA2B, TMEM170B, CFAP44, CDC42EP3, FAM107B, BCL11B, SRGAP2B, EPHA8, KCNA10, GLYATL1, KCNJ10, UST, KIAA2012, TIPE1, FOXA2, ZC3H12D, NPAS1, EYA2, KRT83, ACOX2, REV3L, DBN1, VLDLR, NCOA7, PLAU, TMEM151A, PANX2, KCNJ11, TNS4, CA4, ITGA1, ZNF365, VSIG10, S1PR3, ENTREP1, SULT1C2, HPGD, BDH1, NUBPL, FYN, GRK1, ANKRD65, PFN2, FAM184A, TMEM92, BGN, HYDIN, PCDHAC2, KIRREL1, HPSE, OBSL1, VNN2, CCDC80, ZNF583, NRCAM, SLC22A3, ADRA1B, RNF212, PRSS1, PYGL, HBEGF, SNRPN, PHF21A, ANKRD44, RNF186, RGS10, PODXL2, ALDH1B1, STARD8, ENPP3, ZNF429, ATP8B2, FABP2, LYPD2, RBM24, IFI16, ATP5MC1, XRCC4, PLA2G2A, UMODL1, GGH, QNG1, MBOAT2, GLTPD2, ZNF347, LCN12, CYP2S1, SLC5A1, NOSTRIN, BOLA2B, GJA3, PLEKHG5, SCML4, SLC26A1, MAP1B, PLA2R1, GDPD2, CRY2, ZNG1C, REG1B, SLCO3A1, SLC52A1, SPACA6, TMT1B, SLIT3, IRAK3, ADAMTS10, TRIM15, ARSI, DKK3, GABRP, CILP2, KRT81, TNFSF12, SEMA3D, MEIS1, IRX3, DZIP1L, WHRN, APOA1, ARHGAP30, CPA2, SACK1A, PWP2, MROH5, NAGS, SYTL4, IL2RG, PTP4A1, CST1, ACSL6, H4C16, C3orf52, ZSWIM5, SPON1, GSTA2, OSBPL1A, TLCD5, HOXC4, TLDC2, TCN1, TMEM132E, CTLA4, SNX32, DPP4, DCHS2, FABP5, VAV1, LEMD1, MMRN1, DDN, CPS1, CDA, C4orf50, UCN3, CORO2B, ZC2HC1A, MSLN, ALCAM, NELL2, USH2A, B3GNT8, HHEX, PMEPA1, FAM174B, GCOM1, AQP2, NLRP12, RAB7B, MLLT11, DSG3, ZNF467, PRODH2, THEM5, MMP7, SEMA3A, TRIM46, NUAK2, TGFB1, PNMA6A, ASGR1, WFDC9, TRPV4, ALPK3, ARMC3, C8B, PDZK1, GBA3, CCDC186, SERPINA3, NIBAN1, DUOXA1, CRB2, CYP2J2, FAXDC2, CD109, ARHGAP19, SLC29A1, PHLDB2, DLL4, KLK13, NTN5, PDE3B, CFAP46, SBK1, KLHL30, GDNF, GPX3, CDKN2D, ZNF682, NRXN3, GAS2, CBX2, ADGRF3, PKIB, TOP6BL, XK, DIRAS2, CCL24, CCN2, PSTPIP2, EPSTI1, PI16, L1CAM, GOLGA6B, IL1B, NCS1, RIPOR2, DPEP1, SLC5A6, ZDHHC14, SIPA1L2, PTPRB, UNC5CL, CHRDL2, EXOC6, FABP1, TNFAIP8, TRIM40, MISP, QRFPR, ADTRP, WIPF1, MALRD1, ITPKA, LGI4, LRRC31, GPC1, VWA5A, CHST13, NELL1, CNDP1, SHISA2, KPNA7, LGI2, THEMIS2, SLC6A20, BMERB1, SQOR, POLQ, MINDY2, GALC, PAX9, TGM3, RBM11, DNAH2, CACNG6, C19orf81, MYH10, ZNF699, CXCL3, MYB, SCRN1, TRIP6, ZNF771, ESCO2, FBXO41, TRIM54, STRC, CDC6, GNG2, SLC7A4, LOC102724594, SH3TC1, IHH, SLC2A4, PGM5, CKLF, RHOQ, DNAH6, BARX2, MCUB, SEMA4C, RHOV, STK31, FAM135B, JAM3, FBLN2, ABCG2, FA2H, TRIM31, ARNT2, NKAIN4, CCDC81, KIAA1549L, HABP2, RAB27A, XPNPEP2, GLP1R, GSDMA, QTRT1, UNC5A, SMTNL2, RAI14, CDC45, KCNJ5, PROS1, SYK, RASSF9, SMPDL3B, TCF23, SSUH2, ARHGDIB, MCM5, CATSPERQ, TIAM1, SLC30A10, FAM169A, CAP2, RAB34, LANCL3, PPP1R36, SPTSSB, SPATA25, MILR1, FCGBP, MTMR11, CYP1B1, CADPS2, CARNS1, SIGLEC12, SLC6A4, DUSP15, KCNG1, ACKR3, ALPG, KICS2, SEMA7A, LRRC32, CGREF1, MAGI2, VSTM2L, SELPLG, HOMER2, TACSTD2, DNAJC12, TMEM252, MEST, TPST2, MAML2, ACSL1, MOGAT3, SWAP70, URB1, FGF18, NR0B1, RNF157, ZNF71, SPATC1, S1PR2, CACNA2D3, CYP27A1, CLDND2, TNFRSF10C, SPIN4, RNF130, R3HDML, MMP28, AVPR1A, PLA2G4F, ATF7IP2, CSF3R, ZNF569, CCDC196, SDC3, DUSP4, CD302, TBX6, FADS6, STC1, REG1A, CYP2B6, GAREM2, CCN5, SMIM31, KCNAB1, PXMP2, GCHFR, CTNNA2, CADM1, NHERF4, NDST1, SLC6A7, AKR1C1, WNT9A, LYNX1-SLURP2, MTMR8, CNIH2, WNT10B, FNDC10, PHETA2, ISG20, NALF1, ENPP1, INSL3, LRRC75A, FCRL5, ARRDC4, NPL, CEACAM18, INTS13, PACRG, LMTK1, CASP1, PHYHD1, CAPN6, TGFB1I1, GSTM2, ENTPD1, ANKRD13B, MAP9, GOLGA6L9, ANKS4B, PEPD, AK8, SNCG, GULP1, ACSS3, LDLRAD3, VGF, ETS1, DDX60, AOC1, NCR3LG1, WNT3, MSI1, CLMB, PARPBP, HTR1D, ITPRIP, LRAT, CIMIP2C, HR, SLC46A1, FLVCR2, APLP2, C14orf132, FER1L6, SUSD3, LEF1, SLC6A3, SYNM, ANKRD13D, CABP4, GBP6, S1PR1, CCDC33, SLC51A, SLC26A9, NSG1, TBX10, RASL10A, FOSB, SERPINA5, PTPRM, KALRN, GLOD5, A4GALT, PLA2G4E, SMPD3, PROSER2, MUC17, SRPX2, EPHB6, LOC102724560, LAMB1, SH2D5, MUC21, ABTB2, CD14, ADAT2, NR2F2, SPAG16, MORF4L1, METAP1D, CD59, SCARF2, ANOS1, FCMR, RAB3IL1, ICOSLG, GBP4, GPRC5B, ST3GAL5, NTRK2, MT1A, STOM, CDKN1C, TM4SF5, PODXL, GCNT1, NKPD1, TINAG, GPC4, INPP5F, TRPV3, TMEM106A, PLCH2, DIO1, HSPA6, S100A3, AMN, C16orf89, LDB2, SMIM24, ASIC2, SYT7, ITGA7, ERCC6L, CTPS1, TMEM179B, PAPSS2, GLA, FHL1, CA11, HAAO, TRMT9B, TDRD5, LOC102724428, GNG7, KNG1, DNAAF9, GJB6, DAB2, FGF3, TGFBR1, FER1L5, SI, RASL12, LPIN3, ZNF433, MCAM, DOCK4, GAL, IGFBP1, NSUN7, SHROOM4, ALDH5A1, ERFE, OXTR, KLHL2, MAFB, SMPX, OPTC, LBH, GGT6, TBC1D3G, MESP1, ALOX15B, LPCAT3, ARHGAP4, TMEM231, MUC5B, MAJIN, PPP1R3G, MANEA, LY6H, SAA2, CYP4F8, NRP2, ZNF154, ADGRD2, CALCOCO1, LOC102723996, CCND2, SIPA1, BBS4, HEPH, GAD1, SPTBN2, CDCA3, TMCC2, FOXO6, SLC22A31, ANO1, SLC15A2, DAAM2, SLC39A5, DUSP2, SP6, TMEM52, FAM43A, CABCOCO1, AQP12B, BCAS1, TMEM132A, ARL4D, LAG3, SNAI1, PBK, CDH22, RAB36, NUDT14, NBPF10, SLC17A4, WFDC2, CTCFL, CEP126, FGD3, PCSK1N, TRIM29, VAV3, SMIM3, BCO1, MPZ, PCDHB15, PRSS2, TMEM176B, AMOTL1, MID2, PTPRO, STRA6, LMO2, DENND1A, AADAC, MUC4, GPR158, SCML2, LPXN, POU6F1, IGFBP3, MT1E, HSD3B2, HECTD2, SLC36A1, MAB21L3, PGCKA1, TMEM198, JMY, PCOLCE2, VSIR, MUC13, EHHADH, NLRP6, ACHE, HLA-G, ADORA1, EPHA10, KLF7, SLC19A3, RASL11A, PTGER2, NPNT, NOS2, JAML, NOTCH3, GP2, GOLT1A, MUC3A, DMD, P3H2, FAM86B1, LTK, CCDC18, DIRAS1, SLC8A1, MESP2, MYC, JAKMIP3, APOL4, ANGPTL4, SCART1, ABCB1, HHIPL1, HMGCS2, PLXND1, SEC14L6, MYEOV, FILIP1L, TMEM74B, CRIP2, GRIP2, PRR5L, MYRFL, MYO15B, HOXA3, PPP2R2B, KCNS3, ABHD12B, LOC122455342, PLEKHB1, ARHGAP40, FNBP1, AQP3, PARVB, PRUNE2, CLEC11A, TNFRSF1B, ADH4, CFAP58, GPR68, GRAMD1B, LRRC10B, ZDBF2, JPH2, TTLL10, STARD5, INSC, BTNL9, PPP1R16B, IDI1, PCK1, APOBEC3D, NNAT, LHFPL1, FLRT1, MYEF2, MPP1, TFF1, ZFTA, NT5E, SLC43A3, AMACR, KCNQ3, FRMD3, ZNF570, NEK5, ERICH4, GJC2, HDAC9, KLHL38, CMAS, CLEC18B, EIF4E3, TMDD1, LBHD1, KLK11, PCDHGB3, LAMA4, POLR3G, PLCG2, SH2D6, AXDND1, SLAMF7, CHST11, ARRB2, TSKU, SYT15B, HNF4G, CAMK1, SLC2A5, HSPA2, SLC6A12, ENDOD1, ADARB1, LPCAT4, ZNF677, C16orf96, MOB3B, STPG3, SLC7A5, SH2D2A, CALD1, RDH5, CHST15, GOLM1, ENPP5, TMEM117, GCKR, IRX2, MEDAG, JAK3, SCIN, RIPOR3, CDH16, C3orf80, C3, UNC13D, TRPV6, GPD1, TSPAN4, SAMHD1, PLAGL1, SLC4A7, ZNF568, SETBP1, PLXNC1, RAI2, FSTL1, PKLR, C17orf78, RGS16, CSPG4, SCUBE2, PEG10, MACROH2A2, NQO1, SULT4A1, CHST5, CASP5, NKD1, CRMP1, NIPAL1, IGF1R, DNAAF11, SLC13A3, SLC25A12, SOX5, KIAA0513, PLPP1, CDH17, VWA2, TTR, PRELP, CPNE7, FAM20C, SLC28A1, NCOA1, TTC9, FYB1, B4GALNT2, IL10RA, C2CD4A, SARDH, PTPRJ, ZNF462, TRPS1, EFHD1, MAMDC2, LMNTD2, KIF25, EMB, FCAMR, SNORC, POMC, NAT16, DHRS9, AXL, H4C5, GINS2, TIMP4, GPR132, NGFR, SLFN13, CPQ, MAP7D3, XYLT1, MYO3A, DHRS3, KRT80, TNC, PNLIPRP2, EXO1, RCOR2, CDC25A, LYL1, NR1I2, ANGPT4, ZCCHC24, FFAR4, ELF5, CHST1, GPHN, NEK10, EPHX2, HSPB8, CCKAR, MAP2, DYSF, AGAP2, IGFBP6, ARHGEF4, RGMA, PNLIPRP1, LRRC19, C1QBP, BRCA1, AKR1C3, TGFB3, NAAA, CES2, GPR20, S100A9, INA, ANXA2R, DDB2, FSCN1, ICAM1, PDE4C, F10, PDGFC, SGSH, MUC12, GREB1L, SPINK4, DPYD, CYP2R1, STK32B, PALM, CHST8, FOXJ1, IL18, NEB, ERICH5, FRRS1L, NAV2, CA7, ST6GALNAC4, PRX, SCGB3A1, PADI4, MUC6, CA8, CYB5R2, ZBTB47, AKR1E2, CTSV, HES4, C8A, LBP, H4C12, MEP1A, PHLDA1, VDR, OTULINL, TAF4B, C2CD4C, HUNK, GALNT1, SEMA5A, HEPACAM, SDK1, CCPG1, MUC5AC, KLF2, PARP15, MT1G, SYN2, LIX1L, SLC7A9, CHP2, VSIG1, SOX7, TLR5, N4BP3, NEURL2, PCDHGB5, SIRPB1, ZNF43, SPINT1, KBTBD8, MYCL, NEK3, STYK1, NBPF4, PHOSPHO1, RORA, NUCB2, ABLIM1, ZNF483, P4HA1, MANEAL, KRT16, HGFAC, PLCL2, CLIP4, PAG1, PLAAT2, TP53INP1, VRTN, CXCL13, PDGFRB, DHRS11, TP53AIP1, CC2D1A, PPP2R2C, ALPL, MCTP1, PRODH, FUT9, EIF5A2, TFAP2C, PIR, GSTM4, SSC5D, RNASE1, CEP15, OBP2B, DIRAS3, FBP2, KLHDC7A, KYNU, AQP6, PADI3, EPB41L4A, NME1, CCL15, TMEM221, ASPA, ADAMTS1, SELENOM, SPIRE1, CD40, WFDC13, IL37, SLC5A5, LIN7A, F5, ADAM19, CXCL5, CNTFR, PDE2A, MITF, CLIC4, ADAM23, E2F1, PCED1B, ZNF367, CLU, CEP85L, SPOCK1, SLC9A3, FAT4, CD151, VAMP5, CMTM3, RASSF10, CEP112, CMTM1, PPP1R14D, MGAM2, PALS2, MTARC1, DACT2, BEST1, SACK1B, AHNAK2, ZNF135, NRXN2, TNNC2, PKP1, SMAD3, HSD17B2, LGALS4, LRRC66, GPSM3, TNFRSF11B, TTYH1, EEF1A2, UHRF1, DLG5, ARHGAP22, TM4SF4, KCNQ2, TCF4, SERPINE3, DEPP1, DDC, PRDM8, LIMD2, RASSF7, B3GALT5, LMOD1, GUCY1A1, PHGR1, CEP83, ESPL1, LRRN1, CADPS, ODC1, MRO, BMP7, MST1, PDE4B, GSTA1, MYRF, IFT46, UPK2, CSMD2, CHST2, CLCN5, PTPRU, BMX, FOLR1, CXCL2, CLDN10, GRM6, NCAM1, BTN1A1, TLL2, PHETA1, BTG2, PIWIL4, COL22A1, SAXO2, ZDHHC8, LRRC43, ABCC4, PDSS1, PRAF2, MAP10, DUOXA2, LAP3, CCDC68, ATAD3C, SLC11A2, DHFR, MAB21L4, PYGM, GABARAPL1, ADRA1D, RDX, SERPINA4, DMRTA1, COXFA4L3, ALPI, H4C8, CCK, PHLDA3, NR4A1, CCDC107, SLC9B2, ABCA7, NIN, UGT1A10, SLC26A11, ARHGAP28, ZSCAN18, C17orf107, TINCR, ROBO3, RGS5, ABCC8, BMF, PLEKHD1, IL10, TMEM270, PAQR5, EXOC3L2, NPC1L1, KRT86, KCNA2, IL11, MYBL2, FOXL1, FADS1, PIK3C2G, GPR155, RAPGEFL1, GLIS2, ABLIM2, SLC35G1, PPP1R3F, LTBP3, SIK1, RASA4, ZNF532, PC, FRMD6, SYNGR3, CDX2, TNFRSF25, OXCT2, ADH6, IL17REL, SLC9C1, R3HCC1L, LOXL2, RIMBP3, HTR2B, PADI2, ITGAX, KLHDC8B, GRIN2C, NPIPB15, SGMS1, CERCAM, SLC26A3, SLC6A9, HSDL2, TERT, RUNDC3B, DKK4, TTC6, CXCR3, SYNPO, REC8, TLCD4, IGSF6, SPECC1, MOGAT2, EMILIN3, FRY, HCK, GUCY1A2, CYP11A1, MICU1, SLC5A3, DPYSL3, MYORG, TMEM45A, PHACTR1, IL3RA, SLC2A10, SOWAHD, TM4SF20, DOC2B, MAPK15, ZNF22, CFD, UBTD1, SOBP, LRMDA, ACOT11, REG4, CYP3A4, ADRA2A, GFOD1, CELF4, FAM78B, TPBG, THSD4, CCR9, PCP4, TTPA, SERPINB5, FGD5, SPOCD1, AGMAT, WNT7B, CIP2A, MYH4, SHANK1, APOBEC3G, H2BC26, CD5, RBKS, OSR1, HACD4, DZANK1, SRGAP1, CERKL, EGR3, CRABP2, SERPINE2, GUCY2D, SPON2, SEPTIN6, NTN1, PCDH19, KRT18, UGT2A3, SNX10, LY75, CFAP91, LRRC20, PROCR, LHX6, PCP4L1, BTNL8, WHAMM, TRIM36, SNPH, SLC25A47, NUDT19, B3GAT1, RASGRF2, DUSP18, PSCA, MYO1A, SIX1, PPP2R5B, TSPOAP1, MALL, TSPAN7, GLDC, PHYHIPL, ARHGEF6, SMTNL1, FTCDNL1, ASCL2, TRIM22, FADS2, SPC25, HEY1, TMEM150B, AUTS2, TGM2, GLIPR2, CABP1, FCHSD2, NID1, IGFBP5, TLR2, PRR5, PCDH8, ACE, PGM2L1, ZNF559, CACNA1I, CPEB3, NACAD, FZD1, ZBP1, RHOJ, P2RX6, ABCC6, PWWP2B, C2orf72, TAFA5, ANTXR1, GRIP1, SOX21, C1QTNF12, NTN4, CDHR5, ESAM, NMUR2, ALDH1L1, SMOC2, SULT2B1, C9orf40, GPLD1, XRCC2, SYBU, SSH1, TRABD2A, ADAMTS15, SESN3, ARHGAP32, SLC51B, PRSS33, ZBED3, PCDHGB7, CTRB1, E2F2, KHDRBS3, SLC15A1, GABRA4, NHS, ARHGAP39, SLC16A7, CRIP3, ITGA10, MATN2, APOB, SLC39A4, NAGPA, RECQL4, PLAUR, ADORA2A, IKZF2, MEP1B, AFAP1L2, CAND2, PRKAR1B, MUCL3, FN1, NKX3-1, ALPP, GJA1, CLDN9, CYP2C9, CFAP157, STX2, ZBTB8A, CD1D, IFITM10, PPP4R4, CA6, HNF4A, CBLN1, PTGIS, LINGO1, GPHRA, RRM2, TLX2, POPDC1, NMU, CDHR2, SLC5A9, CCNDBP1, DNAH7, A1CF, IL12A, MAPK8IP1, AIRE, PRKCQ, TFR2, PDE6B, MAF, KLK4, ISLR, SMIM32, NHSL1, RYR3, UPK1B, ELFN2, TRPM6, TAF6L, NRARP, ACTL8, AMIGO1, SNCAIP, CPE, HES2, DUSP8, ADAM8, CNGA1, SLC41A1, HK1, CHST3, TBXT, LAMA1, P2RY1, MAP1A, ABCC2, SGPP2, RASGEF1A, CISH, HAPLN3, ZNF518B, MICAL1, LMO1, CREB3L3, TRABD2B, PGF, SLC39A8, LCK, ZNF423, PNMA2, RNF152, DUOX2, SIX4, ST8SIA6, IL24, SLC19A1, FAM90A1, KCND3, CDKN2C, RBP2, PTPN7, DRAM1, ABHD8, PRKN, UGT1A8, COL7A1, RAD54L, CASR, ESYT3, B3GALT4, FZD8, DCP1B, KRT12, SCG5, ABCG5, ANPEP, ARK2C, PLCB2, FAM149A, CNGA4, KIAA1755, PSAPL1, MYO7A, IL7, TENM4, CCN3, RFC3, SLC7A2, PFKM, RND1, PGC, SYT12, EHD4, GJC1, FGFR1, SPTLC3, ZNF662, KRT15, GLYCTK, C10orf105, MS4A10, CD6, CYP46A1, ZNF844, ADAMTS9, CARD14, MAD2L1, EPHX3, KCTD19, MYOM3, OTC, GRAMD2A, ESRRG, PHLDA2, SOX2, LRRC4B, CLTCL1, OGDHL, TSC22D3, DDIAS, MCM10, SNRPF, MTTP, KCNG3, GOLGA6L10, KHK, CACNA2D1, PCDHGA10, HTR3A, LPAR5, ABAT, SSTR4, LGALS7, MAP7D2, TNFSF9, FAM89A, CRACD, COLGALT2, SLC16A1, ADGRG2, FAM124A, APOC3, IGFBPL1, CYP4F12, EPHA6, APOBEC1, SLC13A2, TMEM59L, GRK3, FAM167A, GPR78, REEP3, MCM2, LRRC4, NR6A1, SLC35E4, MFSD2A, NFAM1, REEP2, ANO5, CRYM, ZNF630, C4BPB, PLXDC1, CA2, ZNF846, GASK1B, PKN1, TMCC3, ARHGAP44, TRO, CA13, H2AC13, APLP1, WDR77, BEAN1, NBDY, SLC15A3, PTGER4, VANGL2, PLCB1, PADI1, RRAD, DQX1, HS3ST1, KRTAP10-4, STAB2, RGPD5, ZDHHC11B, YBX2, SLC22A11, NPM2, C1orf53, SYT11, NGEF, CPT1C, FAR2, MRGPRF, ADISSP, IGSF9, HPDL, SH3TC2, ANKRD40CL, ACER2, VSNL1, IRF8, ATP1B2, GNB5, DACH1, SLC3A1, PKDCC, RHOBTB1, CAPN9, OXER1, IMMP2L, CIDEC, TLN2, OLFM4, TMEM177, PRKAA2, ISX, POU2AF3, RCN1, SV2C, SIAH3, AKR1C2, FGF19, LRATD1, SCT, NR1H4, KLHL3, DRD4, STOX1, OASL, IFFO2, FGR, ZBTB46, LDLRAD4, NMB, AOX1, CYP4X1, OSCAR, UNC5B, SLFN11, CLUL1, ST6GALNAC2, GATD3, MUC20, CPM, FBLN7, ZNF382, EDN1, IFIT1, MYO7B, KCNJ3, CCDC198, ST3GAL4, FOXC2, ARMCX1, SURF6, ZNF558, TNS1, RGS22, COX6B2, CIROZ, RENBP, DKK1, PIGR, GLIS3, GDA, MX2, WIPF3, FAM131B, SMAD9, ANTXR2, LOC400499, FMNL3, ADGRG5, BAIAP2L2, SMKR1, DCDC2, ZNF829, TUB, RNF103-CHMP3, STK32A, PPM1L, FYB2, PLIN1, PLAC9, GSN, ALDH1L2, MCUR1, GSDME, GALNT4, HOMER1, FIBCD1, BNIP5, SAA1, SULT1C3, PSD2, OAF, CXCL14, POU2AF1, C2CD4D, CACNA2D4, LAMB3, MB21D2, PUS1, MMP1, CAMK1D, GGT1, CLGN, STS, WNK4, PKP2, CFI, NFATC4, TMEM225B, DTD1, ARID3A, ATP10B, EFCAB11, TLX1, ABCA3, PEAK1, FECH, TSPAN12, THBS1, CALB2, MGAM, CYP4F2, TRHDE, CELSR1, BRME1, ABCG8, SLC6A19, ARSL, CAPG, TRIM7, LRRTM1, CNTNAP2, ANKRD29, DOK3, EIF3C, ATP8A1, HOMER3, REG3G, APCDD1, ENKUR, ADGRG7, PM20D1, VSX1, UTS2, ZNF175, ZBTB10, SNCA, ZMIZ1, GOLGA6A, IFI44, IYD, CLRN3, SUSD4, SERPING1, RPGR, CYP4B1, SHISA4, BTBD3, RNF144A, REG3A, GLI2, DNAH12, SULT1B1, WDR86, BMP8A, NNMT, WDR4, TSPAN8, DNAJB13, PTPRG, ACP5, PDE11A, IGFL2, PDK3, FGF9, PIWIL2, HSPA4L, NLRP1, RTKN2, MTCL1, GUCY2C, PRKG2, TK2, SH3PXD2B, COL5A3, CSGALNACT1, CAV1, CTRB2, PIEZO2, TOMM40L, GPR37, ADAMTS7, AUNIP, PGAP1, MEF2C, AQP12A, GSTT4, KRT14, DOCK11, LHFPL6, GPC3, ITGB8, TIMELESS, PEBP1, IL17C, KIZ, GPR87, FAM181B, KCNJ2, WWOX, SYNE1, NPW, CYBRD1, SEMA6A, BTNL3, KBTBD11, CHST10, GRK5, LRP2, NETO2
